Source: Rummagene, which extracts columns of genes from supplementary tables. Genes are given as human symbols even where the study used another organism, and not in the table's order.

Genes (8): ATP5F1A NDUFA9 PSMA2 PTK2 SDHA UBB UBC UQCRC1
Column: BMRI2014-519310.nxml--Unnamed_0
Caption: A tendency toward decreased FAK mRNA content was observed after ULLS in the VL (**Table 2**)  Altered transcript expression with muscle unloading. Mean percentage of post- versus prechanges in GAPDH-standardized mRNA levels in VL and SOL muscle within 3 days of ULLS. P values of Wilcoxon tests are given with values and changes with P ≤ 0.05 are indicated in boldUBBUBCPSMA2SDHAATP5A1UQCRC1NDUFA9FAK

Paper: PMC4182083
